Paper: PMC13530995
Gene lists read by software from the paper's tables and supplementary files (Rummagene). Names were converted to human gene symbols, whatever the organism studied; row order is not kept.

Column: ccr-25-3847_supplementary_table_s4_suppts4.docx-0-Supplementary_Table_4_Flow_Cytometry_Panel_Antibodies
Genes (25): CD34 CD14 CD4 THBD CD27 CD19 NCAM1 CXCR5 CD274 CLEC4C CCR10 IL7R CD8A CXCR3 CCR2 CD5 SELL CCR4 CCR6 CD38 B3GAT1 CD28 FCGR3B PTPRC CD33
